Paper: PMC10372620
Gene lists read by software from the paper's tables and supplementary files (Rummagene). Names were converted to human gene symbols, whatever the organism studied; row order is not kept.

Column: pnas.2220296120.sapp.pdf-13-Protein
Genes (16): ACACA, HLTF, HMCES, HNRNPA1, HNRNPA2B1, HNRNPD, HNRNPK, MCCC2, MGME1, PARP1, PURA, PURB, RBMS1, SSBP1, TREX1, YBX1

Column: pnas.2220296120.sapp.pdf-13-Protein_1
Genes (12): ALDH2, ANXA2, HNRNPA3, HNRNPAB, HNRNPL, HNRNPU, MCCC1, MSI2, PCBP2, PCCB, TUFM, UGDH
